Gene lists read by software from the paper's tables and supplementary files (Rummagene). Names were converted to human gene symbols, whatever the organism studied; row order is not kept.

Genes (17): DYRK1B, PPARG, NTRK2, MRAP2, SEMA3B, NRP1, UCP3, SIM1, SEMA3F, SEMA3C, PCSK1, SEMA3D, SEMA3G, PLXNA4, PLXNA3, MC4R, NRP2
Column: 12887_2025_Article_5702.nxml-Table_2-Gene

Genes (18): MC4R, PLXNA4, SEMA3G, NTRK2, UCP3, MRAP2, SEMA3D, SEMA3B, NR0B2, DYRK1B, SEMA3C, SEMA3F, PCSK1, PLXNA3, NRP1, NRP2, SIM1, PPARG
Column: 12887_2025_Article_5702.nxml-Table_3-Gene

Paper: PMC12057247
